Paper: PMC12203286
Source: Rummagene, which extracts columns of genes from supplementary tables. Genes are given as human symbols even where the study used another organism, and not in the table's order.

Column: jamanetwopen-e2517686-s001.pdf-0-ABCA7
Genes (25): ABI3, ACMSD, ADAM10, ADORA1, AK9, AKT1, ALAD, ALS2, ANAPC7, ANG, ANKRD13A, ANO3, ANXA11, APEX1, APOE, APP, APTX, ATM, ATP13A2, ATP1A3, ATP6AP2, ATP7B, ATP8B3, ATXN2, BDNF

Column: jamanetwopen-e2517686-s001.pdf-0-BIN1
Genes (25): BLMH, BTNL2, C9orf72, CASS4, CD2AP, CD33, CELF1, CHCHD10, CHCHD2, CHGB, CHMP2B, CHRM1, CHRNA4, CLCN6, CLU, COL12A1, COL19A1, CR1, CRYM, CSF1R, CTNNA3, CTSC, CTSD, DAO, DCTN1

Column: jamanetwopen-e2517686-s001.pdf-0-DDHD1
Genes (25): DNAJC13, DNAJC6, DNMT1, DPYSL3, EIF4G1, ELAVL1, EP300, EPHA1, EPHA4, ERBB4, ERLIN1, EWSR1, FBXO7, FERMT2, FIG4, FLNC, FOXN3, FUS, GAK, GBA1, GCH1, GIGYF2, GLE1, GRN, GTF2H4

Column: jamanetwopen-e2517686-s001.pdf-0-HEXA
Genes (23): HNRNPA1, HNRNPD, HSPA9, HTRA2, INPP5D, ITM2B, KCNV2, KIF5A, LAMA1, LCT, LIMD1, LMNB1, LRRK1, LRRK2, LUM, MAPT, MARK2, MARK4, MATR3, MEF2C, METTL22, MGA, MS4A4A

Column: jamanetwopen-e2517686-s001.pdf-0-MS4A6E
Genes (25): NEFH, NEK1, NIPA1, NLRC5, NME8, NOTCH3, OPTN, P4HB, PANK2, PARK7, PDE8B, PDIA3, PFN1, PICALM, PINK1, PLA2G4C, PLA2G6, PLCG2, PLD3, PMEL, PODXL, POLG, PON1, PON2, PON3

Column: jamanetwopen-e2517686-s001.pdf-0-PRKN
Genes (25): PRKRA, PRNP, PRPH, PRRT2, PSEN1, PSEN2, PSMB7, PTEN, PTK2B, RAB29, RAB38, RAB39B, RIN3, RINL, RUNDC3A, SARM1, SCARB2, SETX, SGTA, SIGMAR1, SLC24A4, SLC5A9, SLC6A3, SNCA, SNCAIP

Column: jamanetwopen-e2517686-s001.pdf-0-SND1
Genes (25): SOD1, SORL1, SPAST, SPG11, SPR, SQSTM1, SS18L1, STK36, SV2A, SYNJ1, TAF1, TAF15, TARDBP, TBK1, TBP, TF, TFG, TH, THAP1, THSD7B, TIA1, TMEM106B, TMEM230, TNK2, TNR

Column: jamanetwopen-e2517686-s001.pdf-0-TOMM40
Genes (22): TOR1A, TP53INP1, TREM2, TREML2, TRIP4, TRPM2, TRRAP, TUBA4A, TYROBP, UBQLN2, UCHL1, UNC13A, UNC5C, VAPB, VCP, VEGFA, VPS13C, VPS35, VPS53, XPR1, ZCWPW1, ZNF512B
